Paper: PMC10974249
Gene lists read by software from the paper's tables and supplementary files (Rummagene). Names were converted to human gene symbols, whatever the organism studied; row order is not kept.

Column: pharmaceuticals-17-00276.nxml-Table_1-Common_Name
Genes (12): ADRA1A ADRA2A ADRB2 CCR1 CCR3 HRH1 HTR1A HTR1B HTR1D HTR2A HTR4 OPRL1
